Source: Rummagene, which extracts columns of genes from supplementary tables. Genes are given as human symbols even where the study used another organism, and not in the table's order.

Genes (24): PGLS PMM1 ACOT11 PGD GPD2 SLC2A2 LDLRAD3 FASN GSS FBP2 GCLC ACACA ACSF3 GPI G6PC1 GSR PMM2 GK H6PD PCK2 VLDLR PGM1 SCD ADCY9
Column: pone.0181900.s003.xlsx-Sheet1-Gene_Symbol
Caption: and gluconeogenesis as well as fat deposition, glycosylation, and glutathione production under heat stress, (**S3 Table**)  List of genes integrated with metabolomic data sorted by pathway.Included in this list are the gene symbol, gene name, fold change, p-value, and pathway affected. This list includes genes that are significantly different between heat stress and thermoneutral conditions, not significantly different between conditions, and genes not detected in the genome.(XLSX)  Click here for additional data file

Paper: PMC5536301
